Paper: PMC9286753
Gene lists read by software from the paper's tables and supplementary files (Rummagene). Names were converted to human gene symbols, whatever the organism studied; row order is not kept.

Column: Table_1.xlsx-Supplementary_table_1-The_genes_involved_in_the_5_DNA_repair_pathways
Caption: nonhomologous end joining (NHEJ) pathways (The genes involved in these pathways are listed in **Supplementary Table 1**)  Click here for additional data file
Genes (62): ABRAXAS1, ATM, ATR, ATRIP, BABAM1, BABAM2, BARD1, BLM, BRCA1, BRCA2, BRCC3, BRIP1, CHEK2, DMC1, EME1, EME2, FAAP20, FAAP24, FANCA, FANCB, FANCC, FANCD2, FANCE, FANCF, FANCG, FANCI, FANCL, FANCM, GEN1, HUS1, MDC1, MRE11, MUS81, NBN, PALB2, POLD3, RAD1, RAD17, RAD50, RAD51, RAD51B, RAD51C, RAD51D, RAD52, RAD54B, RAD54L, RAD9A, RBBP8, RECQL4, RPA4, SEM1, SLX1A, SLX1B, SLX4, SSBP1, SYCP3, TOP3A, TOPBP1, UIMC1, WRN, XRCC2, XRCC3

Column: Table_1.xlsx-Supplementary_table_1-Unnamed_1
Caption: nonhomologous end joining (NHEJ) pathways (The genes involved in these pathways are listed in **Supplementary Table 1**)  Click here for additional data file
Genes (9): MLH1, MLH3, MSH2, MSH3, MSH4, MSH5, MSH6, PMS1, PMS2

Column: Table_1.xlsx-Supplementary_table_1-Unnamed_2
Caption: nonhomologous end joining (NHEJ) pathways (The genes involved in these pathways are listed in **Supplementary Table 1**)  Click here for additional data file
Genes (17): APEX1, APEX2, APLF, LIG3, MBD4, MPG, MUTYH, NEIL1, NEIL2, NEIL3, NTHL1, OGG1, PNKP, SMUG1, TDG, UNG, XRCC1

Column: Table_1.xlsx-Supplementary_table_1-Unnamed_3
Caption: nonhomologous end joining (NHEJ) pathways (The genes involved in these pathways are listed in **Supplementary Table 1**)  Click here for additional data file
Genes (29): CCNH, CDK7, CETN2, DDB1, DDB2, ERCC1, ERCC2, ERCC3, ERCC4, ERCC5, ERCC6, ERCC8, GTF2H1, GTF2H2, GTF2H3, GTF2H4, GTF2H5, LIG1, MMS19, MNAT1, RAD23A, RAD23B, RPA1, RPA2, RPA3, UVSSA, XAB2, XPA, XPC

Column: Table_1.xlsx-Supplementary_table_1-Unnamed_4
Caption: nonhomologous end joining (NHEJ) pathways (The genes involved in these pathways are listed in **Supplementary Table 1**)  Click here for additional data file
Genes (7): DCLRE1C, LIG4, NHEJ1, PRKDC, XRCC4, XRCC5, XRCC6
